Source: Rummagene, which extracts columns of genes from supplementary tables. Genes are given as human symbols even where the study used another organism, and not in the table's order.

Genes (59): MMP12, ATF3, CHRNA4, CETP, CLU, COMT, MECP2, ABCA7, ADRB1, WIF1, SNTG1, TRIM65, PDE7A, MS4A4A, FTO, DPP4, CTNNBL1, DRD2, GCFC2, BIN1, LHFPL6, TNF, SPON1, MTHFR, CYP19A1, ZNF224, OPRD1, NPR3, PARP1, LGALS3, PAICS, NOS3, CSK, FRMD4A, AGT, FGF5, NTSR1, CD2AP, WDR41, F5, CD33, SELP, AR, GRIN2B, BAG6, CR1, MTHFD1L, TLE1, ASTN2, MS4A4E, BDNF, HRK, ARHGAP42, MS4A6A, ATP2B1, MSRB3, SORL1, PICALM, HFE
Column: 12035_2018_1298_MOESM1_ESM.docx-0-Closest_gene
Caption: because common genetic links appear to occur between AD and cardiovascular disease (Supplementary Table **1**)  (DOCX 331 kb)

Paper: PMC6476862
